Source: Rummagene, which extracts columns of genes from supplementary tables. Genes are given as human symbols even where the study used another organism, and not in the table's order.

Genes (6): ALK, CD99, NCAM1, PAX8, PTPRC, SMARCB1
Column: cancers-12-00729.nxml--Unnamed_3
Caption: [40]. To further distinguish between these tumors, the panel of antibodies can be extended (**Table 6**)  Recommended immunohistochemical panels in the differential diagnosis of pediatric renal tumorsPAX8BCOR *Cathepsin KALK2SC/FHINI1CD99BRAFV600E *CD56CD45

Paper: PMC7140051
